Paper: PMC6891989
Source: Rummagene, which extracts columns of genes from supplementary tables. Genes are given as human symbols even where the study used another organism, and not in the table's order.

Column: 12885_2019_6380_MOESM7_ESM.xlsx-Sheet1-Downregulated_genes_as_Transcription_coFactors
Caption: act as transcription factors from TcoF-DB v2, TRRUST v2 and TF2DNA shown in Tables **7**  Additional file 7: Table S6. List of transcription cofactors among our genes of interest
Genes (20): CENPF SMAD7 PTTG1 TRAK1 CBX3 JAK2 ARRB1 HIPK1 FLNA RBBP4 CHD9 TLE4 CALR KAT2B DNMT1 PTEN HMGA1 SSBP2 SIN3A CDK2

Column: 12885_2019_6380_MOESM5_ESM.xlsx-frcytoscape-Gene
Caption: with miRNA expression. We obtained 1149 such miRNA-gene pairs following these criteria. Top 300 (1**5**)  Additional file 5: Table S4. List of all the miR-gene interaction pairs along with their fold change
Genes (744): HPSE APLNR HNRNPL TKT NEGR1 FYRD1 RAB11FIP2 NT5DC2 GEM PMAIP1 VASH1 E2F3 ASPN FMO3 CFL2 CENPF CHPT1 TRPS1 XPO7 PER3 GPR183 RNASET2 ARL4A PTEN NAT14 PCNA NT5E FBN1 GMPS BID PRIM2 VARS1 NLE1 CD248 RASAL2 MSH2 TIMP3 OSBPL3 PRKAR1A FERMT2 ORAI2 MKI67 DNAJB9 HOXB7 PDLIM5 CREB1 TIMP1 LGMN RSAD2 SYNCRIP BHLHE40 COL15A1 SMAD3 PDE4B CLIP4 SEMA6D VCAM1 PMP22 CDCA7 TNFRSF11A SERPINE1 KIF23 TNKS2 RAB3D SLC6A14 CFLAR PRNP HERC6 AP2B1 PFKFB3 CCDC86 PDLIM7 UBE2C KCTD12 MDN1 JPH1 RUNX2 CCL2 NCEH1 EHD1 FLNA SMAD7 GOLGA8B ZNF805 CD55 DMXL2 ZNF551 CPEB2 ARRB2 RPS23 TM4SF1 SERPINE2 PLIN3 IFIH1 ELF4 SLFN12 BCL2L1 ANXA1 ZNF207 RAB32 RPL27 SLC16A4 TRIM23 NFAT5 JAM2 ZNF638 CXCL9 HK1 CHEK1 KPNA1 PPIF XPO1 TNFAIP2 MYBL2 TNFAIP3 MCM8 TFRC DOCK9 COL12A1 CALR EI24 SMS KCNN4 ZNF862 MRC2 CAV2 SSX2IP FKBP4 SLC45A3 MRPS18A MPHOSPH8 PACC1 SSBP2 GBP2 TXNRD1 USP18 BIRC5 PTPN13 HSD11B1 XTBD1 H2BC21 JAK2 BCAT1 IGF1R CSNK1A1 ERAP1 LIMS1 OFD1 ADAMTS12 SHC1 LDLR KAT2B ST3GAL6 PIP4K2A ACTR2 BMPR2 HOXC11 RIN3 IL6 EPHA4 RBMS1 TRIO SFRP4 PHLDA1 COL1A2 POU2AF1 GABRE GPX3 TRIM6 PSMB8 ANKRD36B PTTG1 P4HB ZNF814 PLK2 CTRC NFKBIE ZNF738 PRDM1 PLA2G4A SLC16A1 TRERF1 S100A2 ATP5F1C RSBN1 APPL1 ADAP2 SIDT1 REL PPP1R12B NUP155 TLR1 PAK1 TMCC3 DOCK11 RECK ITGB2 CCN2 RNASEL SLC19A2 IRAK3 ACER3 TRAPPC10 SMAD1 ZNF423 COL5A1 TSHZ3 FOXF2 OLFML2B CHD9 FCF1 CORO1C MAP3K2 NCAPG XYLT1 HES6 EVI2A TPBG LYST TRIM59 WT1 NRP1 FGL2 PIK3C2B KCTD5 POGLUT2 DSG2 KIF1A ZMYND8 RHOBTB1 TGOLN2 FAM20B ITGA2 EXT1 FBXO5 TMEM168 MDH2 PLAUR TUBG1 LBH BNC2 F3 RAB23 AFF4 EIF5A2 LRIG1 LYN CTHRC1 LRRC17 ZNF451 NR4A3 LCP1 NLGN4X KIF11 LSM5 LIMCH1 RAE1 KPNA2 NAT1 CDC42EP1 TBC1D8B TRIM22 KIF2C BAX RBM6 DTL HECA CYBRD1 LRPPRC ZEB2 LIF EML4 VEGFA CDCA3 PIK3C2A HNF1B PELO MTF2 MBNL1 PDK4 PHTF2 MTHFD1L GPNMB DCBLD2 YOD1 HLA-DOA RPH3AL ESRRG TGFBR1 AKT3 IFI44 KIF14 NFIC HYCC2 GALC CCDC80 IKZF1 LAMA3 CDC25A TOB2 DIPK1B MAD2L1 CLEC2B CFI CST2 LARP1B RUVBL1 ZFPM2 PDGFRB IGDCC4 RASGRP3 LRRC8C RRM2 SKAP2 HMGA1 ERG THBS1 DOCK5 ELOVL5 NAMPT TET3 TOB1 ATF6 LYZ SMC4 RBBP4 FOLR2 USP42 NCAPD2 PTPRK ID1 CTNNB1 CDC20 CLIC4 WNT5A MIDN DBF4 DST COPZ2 CPSF2 RPA3 MRPL12 SLC2A3 MATN3 IGSF6 ATP2B1 HINT3 AXIN2 S100PBP TRAK1 LETM1 TYMS ZNF559 RAPH1 RPL23 SKI LAMP1 SH2B3 FKBP5 LSM12 PDE4D LRRFIP1 TCF12 SLC4A7 HIVEP3 ABL2 CYLD ETNK1 CPM RACGAP1 ACSL3 NDE1 VIM LIMA1 EXOSC6 RPL37 TFAP2A VPS13C ABCC4 PLXNC1 LRIG3 CEP55 PKD2 IKZF2 CARD8 XDH MALT1 SLC25A39 EPM2AIP1 PHLDB2 TGFBR3 SFXN1 EIF4A1 INPP5D FPR1 IRS1 TULP4 PABIR2 AQP1 NHLRC3 EMP3 LOX FSCN1 RBBP6 C5AR1 SERPINH1 COL8A1 ITGB4 IL6R FN1 SMC3 CA12 GABARAPL1 NIP7 LMO7 KIF1B FRYL CBS ADAM9 WNK1 NIN DNAJC15 LDB2 POSTN STK38 CALU CCNB2 SLC39A10 PHF19 HSPA4 SHANK3 ALDOC SLC25A16 LAMB1 TNRC6B KLK10 NCAPG2 PPP2R5C ARAP2 MPST FNDC3B EEF1A1 RECQL ACVR2A MGP TUBA1C EPB41L3 RAB18 TTK DNMT1 GRTP1 DHX33 RABEP1 RAI14 DIPK1A PKIA POLE LITAF TAF15 TGFB1I1 XBP1 CKS2 PGM2L1 EIF4B BNIP3 RASSF2 BMAL2 APBB2 IPO4 PRKAA1 SLC20A1 CCNE2 AHR ITPR1 FAM3A EMILIN2 ABCA1 MYO5A COLEC12 GSDME GPBP1L1 B3GNT5 PTCD3 ZNF827 S100P BLNK CFL1 TANK RND3 RNF125 SLC2A5 OCIAD2 LARP1 PAQR3 BRD2 SLC5A3 LINS1 NUAK1 SLC30A1 SOBP ABCC5 BCL11B HTRA1 RNASE6 FSTL1 GLIPR1 TRAM2 DYRK2 LMNB1 LACTB2 TP53I3 KPNA4 ZNF703 SOCS3 RUNX1T1 SLC7A1 CDK2 DPY19L1 CEP152 PIK3CD REEP3 SCO2 GNG2 AP1S3 MDH1 LOXL2 KLF4 SESTD1 MNDA IL7R ITGA3 FGFR3 NPTX2 COL4A5 ATRX STX7 SET ZWINT NPR3 DUSP5 SLC39A14 EIF2S3 CUL4A UBXN4 DNAJA4 MCTP2 EGR3 CKB HGF AFG2A EZH2 MAP4K4 RLF SHROOM3 EPHA2 TNFSF10 PLSCR1 AHCYL2 HMOX1 SLFN13 ASNS CXCL13 GPT2 PBLD TGFBI SLC38A6 EFNB2 DPYSL3 AKR1B10 PLXNA1 AHNAK2 FERRY3 DDX60 CPEB4 SHMT2 CDC23 SAMD9 CXCR4 SRGN SPAG1 CCND2 SMAD4 CLINT1 ZFP36L1 BCHE ASPH IFNAR2 SLC16A3 IGF2BP3 SACS TMEM154 PTGS2 RANGAP1 ERAP2 DNAJC9 PFKP PRELID1 CPAP MCC CPNE8 CREM TLE4 WIPF1 DONSON CDC25B OLR1 GAB1 SIN3A ELOVL6 COL4A2 NAP1L1 LCOR SNTB2 MMD UPF3B ARRB1 QPRT SERPINB2 GPRC5A KLHL24 PTPRD ANKRD36 MAST4 PLCB4 BTG2 CBX3 TCF4 SLC12A2 CYTIP ZNF581 STIL MARCKSL1 REV3L MXD1 PLEKHO1 SYNJ2BP SPRY4 VAPA OSTM1 PRKX ITPRIP CLIC2 SH3PXD2A FNBP1 ARL4C CSTF2 ZYX GFPT2 RAB34 PRP4K EIF4EBP1 CYB5R4 TGFA LAMB3 HIPK1 QSER1 ANKLE2 RCBTB2 SLC25A15 VNN2 CSGALNACT2 KPNA5 USP9X HOXA3 KRT6B PRR5L TGM2 C1orf21 ST8SIA4 PHLDA2 TIPE1 MRPL2 ADARB1 GLRX ENTPD1 NIBAN1 AK2 MCL1 UBE2D3 C1QB DDIT4 DLC1 ITPRID2 HBB SSR1 BTN3A3 SPRED1 FRZB SIPA1L2 UBE2S NUP50 SNRPA1 SLFN5 RAB5C STMN1 TSLIG3A CAPRIN2 TLR4 CDK5R1 ECT2 MIA3 CCN1 CH25H MEF2C COL4A1 RPS27 CYB5B SYNJ1 STK4 SMURF2 FKBP14 GINS1 SPCS3 B4GALT5 IFI16 HAS2 ERP27 PLAC8 KLHDC10 SLCO3A1 SERPINB5 MREG ABHD12 NXT1 PHLPP1 JAG1 OXCT1 SKIL KDSR SMPDL3B TRIB1 ZNF367 TOMM22 RTN4 PLXND1 RUSF1 PNMA1 AKAP11 PIK3R1 DOCK10 MPDZ PSME4 TTC7B HSPA13

Column: 12885_2019_Article_6380.nxml--Gene
Caption: cancer specific targets of that DEmiRs could also act as transcription factors. We identified 3**8**  List of upregulated genes (targeted by downregulated miRNAs) which are reported to act as transcription factors as reported in at least two of the three TF databases i.e. TF/TcoF DB, TRRUST and TF2DNABNC2IKZF2RLFAHRCREB1CREME2F3EGR3ELF4ERGEZH2FOXF2ID1IKZF1KLF4LCORMEF2CNFAT5NR4A3PRDM1RELRUNX2SKISKILSMAD1SMAD3SMAD4TRPS1WT1ZEB2ARNTL2HOXB7MXD1SMAD7TCF12TCF4TFAP2AZNF423
Genes (8): XBP1 MYBL2 HES6 NFIC ESRRG ATF6 HOXC11 HNF1B

Column: 12885_2019_Article_6380.nxml--TFS
Genes (38): IKZF1 PRDM1 TCF4 E2F3 IKZF2 ZNF423 MEF2C ZEB2 SMAD7 SMAD4 BMAL2 SKIL SKI HOXB7 WT1 TCF12 ERG SMAD3 TFAP2A AHR REL ELF4 MXD1 NR4A3 CREB1 SMAD1 EZH2 TRPS1 RUNX2 FOXF2 LCOR CREM EGR3 KLF4 NFAT5 ID1 BNC2 RLF
